Paper: PMC7666118
Source: Rummagene, which extracts columns of genes from supplementary tables. Genes are given as human symbols even where the study used another organism, and not in the table's order.

Column: 41467_2020_19529_MOESM8_ESM.xlsx-Figure5b-gene_name
Genes (1135): UBE2E2 CORO1A ATG3 LRWD1 METTL1 HIBADH MAP3K4 TWF2 SAR1A PUS1 RIMOC1 LIMK2 LARS2 SUCLG1 LARS1 RAB3D KIF13B ETF1 PSMD7 NT5C2 CRYZ SPAST CCDC117 RNGTT SRPK1 DYM KATNAL1 PTK2 HSPD1 UCKL1 DYNC1H1 TSLIG1 SH3GLB1 UBA3 CIT PTK2B APRT ACBD3 MIEF1 NCAPD3 KIF3B RALBP1 TLK1 SHPK PMPCA RUVBL1 TMEM102 TASOR UGP2 UBE2Z ECPAS SIRAL1 MCM6 GCLC RRAGD RMI1 NTPCR EIF2S1 BUB1B ACAP1 IDE EIF2B2 MAP2K4 KDM1B GDPGP1 RAB7A PELO DNAJC2 SEPTIN2 MAP3K2 NONO PAK2 NCAPG2 GLUL MOCS1 PSMD2 ACSF3 MTRR PMS2 SMC1A RUVBL2 FSD1 DYNC1I2 RAB14 ILK ACTR2 CRY1 RRAS BMS1 PMS1 DPH1 KIF2C STRN3 TERF2 IFT22 CDKN3 IPO13 PRMT5 MBD2 CRYZL1 HSPA9 SEPTIN11 ACADVL MCM7 MICAL3 NQO1 SEPTIN3 USP9X SEC24A BAG2 KLHL25 BTAF1 PRIM2 GRK2 RTCA SEC23IP RECQL ATG7 CDK7 CDK1 PLEKHF2 AK3 HELB KIF21B GMIP PRKCB XRCC6 ACADS PRKCQ OAS3 AKT2 PGAM1 HPRT1 IPO7 TMCO6 MARK3 RFC1 EFTUD2 STK11 CMPK1 PCIF1 FBXO6 EMG1 NCBP1 AK6 RPS6KB1 SYMPK CCT2 PCTP GAPDH SEPTIN6 BPGM PIK3CG HSD17B8 EEFSEC TTC4 BYSL MTMR9 SCYL1 CTPS1 ANKMY2 EIF4A1 TRAP1 DPYD CAMK1D NME7 ACTR3 MRTO4 BAG6 POLR2D XRN1 PTPA CDK16 BAG3 NFKB1 MOCS3 USP13 CSNK2A2 HSPA1A GPN3 SNRK DCAF1 TUBA1C GNAO1 ARPC2 NOLC1 LMTK2 HINT1 PRKCH SON FLI1 GRHPR LRRC40 VPS4B IMPDH2 UBE2M XYLB PTAR1 ECI2 SEPHS2 ZBTB33 UBE2T UBE2G1 GSS SRSF4 TRIM65 EIF4E SCP2 DYNC1LI1 DNM1L RAC3 ITPA RAB4A G3BP1 RBBP7 GNAI2 UBA2 CNP PAPOLA ERCC6L CIAO3 MTHFSD AHCY ANXA3 PDCD2L NHLRC2 PSMC1 PCNA PARVG SEPTIN8 PABPC4 CSNK2A1 BICD1 AP1M1 FHIT PRKCI DHRS11 PRKAA1 ACAD8 MITD1 RRAS2 HSPA4 DRG2 DNMT1 SETX RABL6 PFKP ARL2 ITCH LANCL2 KPNA1 NEK9 PIAS2 RAP1B PTGR1 UBE2L3 ABCE1 PSPC1 DUS4L RAB11A MAPK12 PRPF8 ELL ARL3 PIP4K2C RSL1D1 MYO18A DYRK1A MDH1 ACTN4 CDK13 CCS GAK DTYMK RAD50 PDE6D RIOK2 TRAPPC2 FLII MAST4 SNRNP70 AEBP2 RALY NEK4 STK3 SRCAP GRAP2 ZNG1A SRRM1 MMS19 CELF1 SIK3 TTK ARF5 EIF2AK4 TBCEL POLE RAD9A PPIL3 ETNK1 WDR77 RBM4 GPN1 SPG21 MAP3K7 MINK1 VRK1 RRAGB TATDN1 GSDMD LARP7 LCK BRIP1 SUCLG2 UBE2S SUPV3L1 GRK3 CC2D1A ARL6 HSPH1 HLCS TRMT1 TRUB1 MBD3 CHD4 ABR PRMT1 PRKAR1A ARHGAP32 TPRKB TTF2 RBKS MVB12B HSPA14 NUMB TXNL1 MAP3K20 MTOR NT5C3A EFL1 PIK3CA RAB18 PSMC6 NUBP1 TNPO1 RAB10 NADK PCCB AFG2B PRKACB RRM1 VARS2 STXBP3 DRG1 UAP1 BRAF QDPR NFATC2 STK24 UHRF1 TRA2B PHGDH PRKAG1 IMPDH1 PIP4K2B MCM4 EIF5B PFN1 OLA1 NARF RAC1 RAD51 VPS33B EEF1A2 PRMT7 MRTFB ACTMAP HK1 NAA30 TFRC KIF4A XPO1 PAK4 PRKDC CLPB RAB22A MAPK9 BUB1 FAM120B DGKZ HRAS EEF1A1 PATL1 ABL1 PNPO NT5C TRAF5 DDX21 HADHA HMGCL BZW1 WNK1 PGK2 HSPA4L IDH3A RAB33A TRIP13 BCKDHA TOP2A NIBAN2 VAV2 INTS13 UCK1 HNRNPL CCNH NME4 TBCD GDI2 SPR VPS35L COG3 CAT UBA5 SAR1B GMDS DCPH1 ZAP70 SDHA NARS1 MLKL RUNX3 KPNA6 TDG GPHN OVCA2 EIF2AK2 MFHAS1 MCM3 GRPEL1 RAN SRSF7 SWAP70 AP3S1 DDX23 CSK DBR1 AGAP2 STAT2 CAMK2G PTPN7 HNRNPU CRYL1 CHEK1 SUZ12 HK2 RXRA LRRC42 HNRNPH1 DXO TUBE1 ARHGAP5 UBE2Q1 MAP4K4 MCMBP PLCG1 RTCB PAPSS1 CAD SRSF1 SSBP2 GSK3B TOP1 PTPN6 ARHGAP4 NME2 MAP4K5 GUK1 PEBP1 ARPC1B INPP5B RAB6A PIK3R4 PBK CDC34 RAB1B GALK2 NAGK DOK2 MVD FASN BAG1 PIK3CB THOC1 MYH9 SART3 DDX49 LOC102724594 GSTM2 RAB11B RIGI ZNF672 PALLD HELZ RUNX1 ATL3 PSMC4 FIBP CCT6A RIOK1 CORO7 XRCC5 PAK1 ARGLU1 KIF23 GIMAP6 DCUN1D5 ACLY H6PD TGS1 MYH10 DHX29 TRMT61A GIMAP7 ATP6V1A NUDT2 SIRT2 AQR PCID2 MYO9B DARS1 DAP3 MOB2 PPP5C DDX1 PIK3C3 CMPK2 ME2 G6PD MCM2 PRPF38B PCYT2 DNAJA1 MTHFS KLC4 TNPO3 ARHGAP27 SRSF5 NKIRAS2 PUS3 DDX39A CDK2 CAPN7 STK26 GRAP GIMAP4 PLK1 PMVK NIN RPL10 ATRX UBE2I B3GLCT GSPT2 RAB5A HSPA6 LUC7L3 PIK3CD SF3B2 GSR DHX9 KCTD9 HBS1L GPX4 MICAL1 PIKFYVE RAP1GAP2 SRP54 RAPGEF2 DTWD1 EIF3K UBE2K MAT2A UPF1 BANF1 VAV3 NADSYN1 NAMPT PACS1 ARF4 DHX40 SCYL2 DDX19A RPS6KA3 MVB12A NAPRT CHD8 DICER1 NEK1 ARHGAP12 KHK PTBP1 KPNA2 PASK ACSS1 DDX42 HDLBP RPS7 GIT2 GANAB DDX5 SRP68 CPTP HSPA8 AIFM1 MAPKAPK2 PLEKHF1 RAB2B RHOA PRKCA DECR1 RECQL5 CDC42 DDX17 SMARCAL1 STK38L UBE2F NISCH CHMP7 ACACA PAICS GLA DPH6 CTBP1 FKBP4 RMC1 ABCF2 SRSF6 MAPK14 UBE2D2 TRNT1 LONP1 MAP2K7 TRIM21 SRC RAB2A TXNRD1 CCT4 CHAF1A DDX46 VCP AK2 CLP1 STK4 ETFA SLK CSNK1A1 EHD1 NRBP1 SND1 ALDH9A1 PHKG2 KLC2 KDM3A PFKFB2 NIT2 MVK SRPRA BMP2K TARDBP EIF2S3 GLUD1 AARSD1 SMARCAD1 RAB43 TRMT10A ARHGAP35 EIF4A2 SORD IDH2 GTF2F2 ACADM CMTR1 SMARCA4 TWF1 LBR PCCA RAB23 AKT1 MASTL ASNS STK38 LGMN FOCAD CIAO1 ROCK1 PRP4K KPNB1 ACOT7 TK1 DHX15 NQO2 OSBP UBE2J1 CDK9 PIP4K2A ARF3 EHD4 UBA7 CHKB SRP72 OPLAH PRUNE1 OSBPL2 CCT3 RPS6 OXSR1 NSUN6 IRGQ HYOU1 ARFIP2 SMCHD1 SCYL3 ZBTB21 ARPC1A RPS6KA1 TIGAR NAXE UBA1 IARS1 LIG4 LUC7L ILF3 MAPKAPK3 MAP1S KLHL36 ELAVL1 KIF15 TRIO MARS2 DYNC1LI2 KIF11 CHORDC1 GSPT1 SNX27 NIPSNAP1 DUS3L TCP1 KATNA1 DNM2 FANCD2 TUBG1 YARS1 RAB35 COG2 KDM1A SEPTIN5 MTMR6 USP24 PPWD1 TUFM RAB8B RAB24 SCFD1 KIF3A VPS53 PDPK1 THRAP3 IDH1 PGK1 GMPPA SMC3 USP11 EARS2 SMC2 MTHFD1 NUP205 GTPBP1 MAPK1 PDCD6IP MPP1 RRAGA RHOC CDK4 PI4KB KIF1B CCT8 PML SIRT5 IARS2 UBE2B GMPS BROX PTK7 CAND1 TLK2 PFKFB3 PLCG2 FARSA HSP90B1 CLPX CMAS DSCC1 KLC1 STK39 DLD SRM TAOK3 KHDRBS1 UBE2H POLD1 INTS10 GCC1 SEC23A MAGI3 PFN2 STAT6 NAA35 MAT1A GSTZ1 PSMC2 EIF4G1 RHEB EPRS1 MDH2 DHX38 MAPK7 SETD3 PFKL SMC6 GALE RAB3A GMPPB TTLL12 CAMK2D SHMT2 STK35 ARPC4 PRPS2 PDPR MSTO1 FH MKNK1 NRAS IVD MAP2K2 PDCD2 MAPK3 HDGF UBE2O NDOR1 RAB8A TARS2 N4BP2 ALDH18A1 CBR4 NAA16 PRKAR2A SMARCA5 SEPTIN1 TTN GART UBA6 HAT1 AFG2A ITPKB AAK1 LUC7L2 VWA8 SPAG1 HNRNPA3 EIF5 TPK1 TUBA1A DPH2 GBP1 RIPK1 DGUOK SARS2 RAB27A MON2 BOP1 UNC119 TP53RK RBMS1 GATC TBCK NCAPG RAD18 UNC119B CHKA GET3 TUBB GCH1 BCAT1 PPIL2 FYN ACAD9 CDK12 USP48 GSTO1 DHX16 PRKAR2B PARP1 ARL8A PKM GDI1 IRAK4 SLBP SMG1 LDHA HNRNPLL HTT GPD1L ATP6V1B2 DHX36 MMUT MRPS27 MECP2 SMC1B SNRNP200 UBE2D3 HSPE1 TXNRD3 MCCC2 SMC5 HSPA5 ATP5F1B CDK5 UBE2R2 GNE TBK1 RP2 TYMS GPKOW AP2A1 HNRNPUL2 VARS1 SIRT1 PLCB1 USP8 EXOSC2 DPP8 ACBD6 GALK1 RAB9A SEPHS1 IQGAP1 EIF4A3 RAB1A MPPED2 PSMD1 DDX6 UCK2 TIMM44 ILF2 LDHB CACTIN PANK2 RAB21 MCM5 VPS26C DNPH1 MMAB DDX47 RAC2 RPRD1A CBR3 CAMKK2 RAD51C CSNK2B KIF2A GFM1 HSPBP1 UBE4B GPN2 ARHGAP15 HARS2 MAGI1 GNAS CHEK2 DBI TAOK1 ADK PSMD14 PRKCD GTPBP3 CAMK4 PES1 PDXK PSMC3 CCT7 ANXA6 SMC4 NUP88 MTHFD1L PRPS1 NKAP MKI67 TKFC NAXD NUP160 MLH1 LIMD1 RAB5B PARD6B ERCC2 MAPDA SRPK2 MYSM1 ANXA4 DDX3X RNF123 AKR7A2 TTC5 ATP7A DDX20 PXK DNAJC7 PKN1 NEK7 RAB5C HINT2 CCT5 RFK FAM114A2 TRMT13 PPT1 PGD TP53I3 KIN PSMC5 NEMF POLA1 RIC8A ABCF1 RASSF5 EVI5L HSP90AA1 ERH CPSF2 UPRT RRAGC CPSF6 PRKACA IFT27 ACTR1B KIF14 SMAD3 HPF1 TSEN2 DNAJA2 ST13 MIPEP GNL1 CARS2 ACTR1A RHOG FIGNL1 PPP2R5D TSLIG3C HADH PANK3 DDX11 GSK3A TOMM34 ARHGAP17 SCAI DHX8 MAP2K6 PKN2 DDX59 MAP2K1 NADK2 U2AF2 DDX39B HSP90AB1 PPIP5K2 OSGEP LIG1 VAV1 COMT GTF2B EEF2 SEPTIN7 STXBP2 SPAG5 ACOX1 UGDH GSTM3 VPS11 MMAA STRADA BCR GTF3C4 NR2C1 TBCE COASY ANKFY1 PANK4 CHD1L NT5C3B CCDC93 CDK6 ACTR3B BLM AP3S2 UBE2N DCTPP1 XRCC3 SEPTIN9 ROCK2 RAB39B BDH2 DCK MOV10 FARSB RFC4 ASS1 PPP2R5E AKR1A1 SUCLA2 SNUPN GINS1 HSD17B10 RAB3GAP1 THG1L KIF5B STK10 PFAS ERCC4 E4F1 UBE3C UNG TXNRD2 ACTBL2

Column: 41467_2020_19529_MOESM8_ESM.xlsx-FigureS2c-gene_name
Genes (55): TCOF1 PACSIN2 MPV17L2 CNDP2 IMPDH2 ZNF148 TBP EPHX2 VPS35 CDK2AP1 FADS1 RRP15 MECP2 HDAC6 ABHD16A H2AC7 SRSF11 ARPP19 ALDH7A1 TANGO6 AIF1L ZNF384 UCHL5 PRPF38B SRRM1 TXNDC17 TXNIP BRD2 ECH1 ACTB DSG2 TTC38 HDAC2 BRD3 H4C1 PIR SCCPDH DHRS1 MIER1 AQP11 ALDH9A1 MACROH2A2 SNX6 FMO5 ABCC2 ARHGAP21 RECQL H2AZ1 FADS2 CSTA MACROH2A1 CHCHD3 PAH VAT1 HDAC1

Column: 41467_2020_19529_MOESM8_ESM.xlsx-FigureS2d-gene_name
Genes (8): BRD2 HMGA1 HMGN4 HADHB BRD4 BRD3 NRM HADHA

Column: 41467_2020_19529_MOESM8_ESM.xlsx-FigureS3a-e-gene_name
Genes (5): FADS1 ZNF384 HDAC1 DHRS1 HDAC6

Column: 41467_2020_19529_MOESM8_ESM.xlsx-FigureS5b-clustername
Genes (286): DDX5 VWA8 MAP2K1 GMDS RP2 ARF3 NRAS UBE2E2 IFT27 MCM2 MDH1 DICER1 PRKCB MAP2K4 RAB3A RAB11A DDX42 ACTR3 DHX40 RAB5C PRKDC RFK HSPA4L GTPBP1 PDPK1 CSNK1A1 RRAGA G6PD OAS3 TAOK3 OLA1 STK35 GNAS MAP2K7 GMPPB RAB35 DYNC1LI1 MARK3 PIK3C3 ERCC2 PANK3 PRKAR2B UCKL1 PRKCA MMAA MCM7 TLK1 EFTUD2 GNL1 NADK2 XRCC3 RAB27A GALK1 KIF5B AFG2B SARS2 OXSR1 GIMAP6 PIP4K2C TUBG1 MAP2K6 SRPRA KIF4A TOP1 DGKZ ABCF1 SUCLA2 DCK PLK1 VPS4B GBP1 SHPK DHX38 IDH3A KIF2C ABCE1 PPIP5K2 PSMC6 RAB8A SWAP70 GIMAP4 EEF2 GRHPR RAB14 NEK7 PAK4 MCM6 RAB7A HARS2 SMC2 RAD51C GRK2 RHOA BRAF MOCS3 GUK1 MAP4K5 ACLY RAP1B PGK2 SMC5 GNE GNAI2 GSK3B ETNK1 DDX23 ASNS PRP4K GRK3 GFM1 DDX49 HSPA9 PKN1 EHD1 ARL8A HSPA5 UGDH CSK UBA1 EEF1A1 RPS6KA3 MFHAS1 HNRNPU TUBE1 RTCB CRYL1 DRG1 KIF3B RAB4A HRAS ACTR2 MAPK14 RAB18 RAB2B PSMC1 STK4 RAB39B RAB1B CMPK2 ARL3 GSPT2 SIRT1 PRKCQ PANK4 HK2 RIOK1 PIK3CB PSMC5 PFN1 RAD50 MLKL ZNG1A EFL1 DHX8 SUCLG2 ARF4 EIF4A3 DHX15 RAB1A UCK1 LIMK2 CHKA DYRK1A PANK2 DDX11 EIF5B GTPBP3 ARL2 RAC2 CSNK2A2 GPN3 ACTR1A RAB33A NME4 MYO18A DHX16 NTPCR DYNC1LI2 RAB8B TP53RK NUDT2 PSMC2 RRAS ACTBL2 ILK PFKL LARS2 MTHFS HK1 FARSA AKT1 UPF1 DRG2 GSS RAB43 HSPA14 DDX17 RAD51 EHD4 LCK ARF5 BTAF1 RFC4 DTYMK CLPB SPAST UBE2R2 PMVK RAB23 RPS6KB1 RAB3D THG1L MTHFD1 MAP3K2 PIK3CD DNM1L COASY ACSS1 CHD1L SORD UPRT TUBB ARL6 RNGTT UBE2K TTLL12 MAP2K2 PKN2 TUBA1C PRKCH RTCA TBK1 MAPKAPK2 DNM2 RPS6KA1 CAMK4 CSNK2A1 MCM4 KIF2A RAB11B DDX19A ADK PRKAR1A ABCF2 GMPS DHX36 GPN1 PSMC3 PSMC4 ACSF3 KIF3A ZAP70 STK24 UCK2 SMC6 RRAS2 RHEB GSPT1 AFG2A DHX29 GPD1L CRYZL1 SRP54 MAPK7 NDOR1 GPN2 TRIP13 TRNT1 FARSB CDC42 EEFSEC RRAGB IDH2 CDK5 DDX20 DDX21 DAP3 TUFM RHOC HBS1L RAB6A KIF1B SUCLG1 RAB21 ACADM RAB10
